Paper: PMC5535864
Gene lists read by software from the paper's tables and supplementary files (Rummagene). Names were converted to human gene symbols, whatever the organism studied; row order is not kept.

Column: ijms-18-01371.nxml--Gene_Name
Caption: cells leads to the increased expression of a number of different immune response genes (**Table 2**)  List of viral sensing genes with altered expression following lncRHOFX1 knockdownMX1IFIT1OAS1LGALS16IFIH1DDX58
Genes (6): RIGI, LGALS16, OAS1, IFIT1, MX1, IFIH1
